Paper: PMC11724703
Gene lists read by software from the paper's tables and supplementary files (Rummagene). Names were converted to human gene symbols, whatever the organism studied; row order is not kept.

Column: NIHMS2038909-supplement-2.xlsx-ISG_list-ACOD1
Genes (269): PSMA2, TRIM5, IFIT5, SPPL2A, CD47, PLAAT4, CD74, JAK2, PARP14, RSAD2, TNFSF10, HLA-DRB1, XAF1, PML, SRI, CXCL11, IFIT1, SAMHD1, CYTH1, NOD1, NFKB1, KLRK1, NDUFA13, CCL8, IFIT3, HLA-DMA, RIGI, CASP7, IFITM1, CCL5, SSPN, NUP93, GATA3, CFB, SERPING1, IL15RA, HLA-DQA1, ICAM1, SLAMF7, IFNAR2, PSME2, CASP4, TRAFD1, B2M, GBP4, PLA2G4A, PSMB8, NLRC5, THEMIS2, MELK, TENT5A, MVP, IFI44L, TAPBP, OGFR, CCRL2, PYHIN1, HIF1A, SOCS1, IFNAR1, EIF2AK2, C1S, IFI35, CD38, CCL7, CXCL10, CIITA, CAPN2, RAPGEF6, PFKP, VAMP8, RNF31, TNFAIP3, IFI6, BPGM, UBA7, TNFAIP6, NCOA7, CDKN1A, TRIM14, PARP12, GMPR, IL2RB, SELL, APOL6, RBCK1, GCH1, PLSCR1, RTP4, IFIH1, RGL1, IL7, MX2, LATS2, PSMB9, TREX1, PDE4B, TRIM6, UPP1, ADAR, PIM1, CMTR1, FGL2, RIPK1, HLA-G, GAS6, CCL2, IRF5, UBE2G2, TRIM26, HLA-B, TXNIP, ISG15, FPR1, PSMB2, CASP1, ZBP1, CMPK2, IL10RA, IKBKE, NUB1, GPR18, VAMP5, IL6, SAMD9L, LMO2, APOBEC3G, STAT4, CD86, IL15, GBP2, TRIM25, PARP9, FCGR1A, OAS2, TNFAIP2, RNF213, ARL4A, STING1, SELP, CD274, FAS, AIM2, LYSMD2, UBE2K, ST8SIA4, PSMA3, IDO1, SHFL, CD69, UBE2L6, STX11, SECTM1, KLHL20, CFH, IRF8, AXL, IFI30, CD40, MTHFD2, IFIT2, SLC25A28, USP18, MNDA, PTGS2, NAMPT, TRIM21, NMI, CXCL9, PTPN2, LAP3, TAP1, IL4R, RIPK2, IRF4, GBP6, TPR, OASL, BST2, OAS1, SOCS3, IFITM3, GZMA, BANK1, HERC6, ST3GAL5, STAT2, LGALS3BP, CASP3, XCL1, AUTS2, PTPN6, LAMP3, PTPN1, PSMB10, ARID5B, PDZD2, ISOC1, ISG20, IRF9, SOD2, BATF2, EIF4E3, BTG1, ZBTB20, PDE12, BAZ1A, CNP, TYMP, RABGAP1L, MX1, STAT3, LY6E, HELZ2, SAMD9, MVB12A, CDC34, DDX60, IRF2, PSME1, KIF5C, CMKLR1, TMT1B, CSF1, LPAR6, NFKBIA, SP110, HLA-C, IFI27, IRF7, ELF1, MOV10, IRGM, OAS3, TRIM22, ITGB7, RO60, C1R, LCP2, HTRA2, WARS1, IL18BP, HLA-A, CASP8, P2RY14, PNP, TDRD7, STAT1, TOR1B, CSF2RB, MT2A, NCOA3, MARCHF1, VCAM1, MYD88, TLR3, IRF1, EPSTI1, DHX58, IFI44, IFI16, IFITM2, ZNFX1, PELI1, PNPT1, PROCR, HLA-F, TMEM140, GBP1

Column: NIHMS2038909-supplement-3.xlsx-ADT_OVA-Feature; NIHMS2038909-supplement-4.xlsx-TotalSeqC_clones-Protein_Target
Genes (140): TNFRSF13B, IL4R, TNFRSF4, NCR2, IL7R, THY1, PDCD1, KLRD1, CD52, CCR4, TNFSF9, CD44, KLRK1, CXCR3, B3GAT1, TNFSF11, IL21R, KIT, NCR1, SDC1, CD40LG, TNFSF4, CLEC4C, ICOS, CCR5, CD99, CXCR4, CD28, SLAMF1, FASLG, NCR3, TNFRSF18, PDCD1LG2, CD5, BTLA, NT5E, CD34, ICOSLG, PROM1, CD4, ENTPD1, SLAMF7, FCER2, CX3CR1, TNFRSF9, THBD, TNFSF14, CD8A, NECTIN2, CR2, VTCN1, FCGR1A, CRLF2, LAIR1, MME, FCRL4, NCAM1, CD80, FAS, CD207, TNFRSF8, CD83, TLR9, PTPRC, IL3RA, XCR1, PECAM1, TFRC, TNFRSF13C, LAMP1, TNFRSF25, VCAM1, PVR, CD24, CCR7, HAVCR2, NRP1, KLRG1, C5AR1, PTGDR2, CD244, SELL, LAG3, IL2RB, CTLA4, KLRB1, CD96, CD209, CD33, SELP, ITGB1, TIGIT, ITGA2B, MCAM, TNFSF13B, CD19, CD226, CEACAM8, CD86, CD36, CD47, FUT4, HLA-F, CD58, CLEC12A, CD163, CLEC9A, TNFRSF17, CD40, CD27, MSR1, CD69, ICAM1, CDH5, CDH1, CD274, CCR6, NLRP2, SIGLEC1, CCR3, KDR, CD101, ITGAE, CD38, CD82, GGT1, CXCR5, SIGLEC7, FCRL5, CD2, CD81, ITGA6, MRC1, CD14, ITGB2, DPP4, CD7, CR1, CD70, CD22
